Paper: PMC9307320 (part 15 of 25)
Source: Rummagene, which extracts columns of genes from supplementary tables. Genes are given as human symbols even where the study used another organism, and not in the table's order.

Column: si_table_5_ddac043.xlsx-choriocapillaris-gene
Caption: AMD (n = 9) and control (n = 10) donors across each cell population (**Supplementary Material, Table S5**)  Click here for additional data file
Genes (1718): A2M, AAK1, ABCB1, ABCG2, ABHD17A, ABHD5, ABLIM1, ACAP2, ACKR1, ACKR3, ACSL3, ACSL4, ACTB, ACTG1, ACTN1, ACTN4, ACTR2, ACTR3, ACVRL1, ADAM10, ADAM15, ADAMTS1, ADAMTS9, ADAR, ADD1, ADGRF5, ADGRG1, ADGRG6, ADGRL2, ADGRL4, ADIPOR2, ADIRF, ADM, AFDN, AFF1, AFF4, AHI1, AHNAK, AK3, AKAP12, AKAP13, AKAP9, AKT3, ALCAM, ALDH2, ALPL, AMD1, ANAPC16, ANGPTL4, ANKH, ANKRD10, ANKRD11, ANKRD12, ANKRD17, ANKRD37, ANKRD50, ANP32B, ANP32E, ANXA11, ANXA2, ANXA5, ANXA7, AP2B1, AP2M1, APBB2, APLP2, APOL1, APOL6, APOLD1, APP, APPL1, ARAP3, ARF1, ARF4, ARGLU1, ARHGAP18, ARHGAP26, ARHGAP29, ARHGDIA, ARHGDIB, ARHGEF12, ARID1B, ARID4A, ARID4B, ARID5A, ARID5B, ARIH1, ARL2, ARL4A, ARL5B, ARL6IP1, ARL6IP5, ARLN, ARMCX3, ARPC1B, ARPC2, ARPC3, ARPC5, ARPP19, ARRDC3, ASAH1, ASAP1, ASH1L, ASXL1, ATF3, ATF4, ATF7IP, ATL3, ATOX1, ATP1A1, ATP1B3, ATP2A2, ATP2B4, ATP5F1A, ATP5F1B, ATP5F1C, ATP5F1D, ATP5F1E, ATP5IF1, ATP5MC2, ATP5MC3, ATP5ME, ATP5MG, ATP5MJ, ATP5MK, ATP5PD, ATP5PF, ATP5PO, ATP6AP2, ATP6V0B, ATP6V0E1, ATP6V1G1, ATP8B1, ATRAID, ATRX, B2M, B4GALT1, B4GALT5, BAG1, BAG3, BAMBI, BAZ1A, BAZ1B, BAZ2A, BAZ2B, BBX, BCAM, BCAP29, BCAP31, BCL3, BCLAF1, BDP1, BEX3, BEX4, BEX5, BHLHE40, BIRC3, BIRC6, BLTP1, BMPR2, BNIP2, BNIP3L, BOD1L1, BPTF, BRD10, BRD2, BRD4, BRI3, BRK1, BSG, BST2, BTF3, BTG1, BTG2, BTNL9, BZW1, C11orf58, C11orf96, C12orf57, C19orf53, C2CD4B, C5orf24, C6orf62, CA2, CA4, CALCOCO2, CALCRL, CALD1, CALM1, CALM2, CALR, CAMSAP2, CAMTA1, CANX, CAP1, CAPN2, CAPNS1, CAPZA2, CAPZB, CARD8, CARHSP1, CASKIN2, CAST, CAV1, CAV2, CAVIN1, CAVIN2, CBX3, CBX5, CCAR1, CCDC186, CCDC47, CCDC50, CCDC68, CCDC71L, CCDC85B, CCDC88A, CCL14, CCL2, CCL23, CCN1, CCN2, CCND1, CCNI, CCNL1, CCNL2, CCNY, CD14, CD151, CD200, CD2AP, CD34, CD46, CD52, CD55, CD59, CD63, CD74, CD81, CD9, CD93, CD99, CDC37, CDC42, CDC42BPB, CDC42EP4, CDC50A, CDH5, CDK13, CDK17, CDKN1A, CDKN1B, CDKN1C, CDV3, CEBPB, CEBPD, CEBPZ, CEMIP2, CEP350, CERT1, CETP, CFAP97, CFDP1, CFH, CFL1, CFLAR, CGGBP1, CHCHD2, CHD1, CHD2, CHD4, CHD9, CHMP2A, CHMP3, CHMP5, CHSY1, CHURC1, CIRBP, CLDN5, CLEC14A, CLEC2B, CLEC3B, CLEC4E, CLIC1, CLIC2, CLIC4, CLIP1, CLK1, CLSTN1, CLTA, CLTC, CLU, CMIP, CMPK1, CNBP, CNN3, CNOT2, CNOT6L, CNOT8, COL18A1, COL4A1, COL8A1, COMMD6, COPS9, COTL1, COX17, COX4I1, COX5B, COX6A1, COX6B1, COX6C, COX7A1, COX7A2, COX7B, COX7C, COX8A, COXFA4, CP, CPD, CPE, CPEB4, CPNE3, CPQ, CREBRF, CRHBP, CRIM1, CRIP2, CRK, CRYBG3, CSDE1, CSNK1A1, CSRNP1, CSRP2, CST3, CSTB, CTNNA1, CTNNAL1, CTNNB1, CTNND1, CTSB, CTSC, CTSD, CTSH, CTSL, CTTN, CTTNBP2NL, CWF19L2, CX3CL1, CXCL1, CXCL12, CXCL2, CXCL3, CXCL8, CYB5A, CYB5R3, CYBA, CYCS, CYLD, CYP1B1, CYP26B1, CYP4B1, CYTH1, CYYR1, DAB2, DAD1, DAZAP2, DBI, DDIT3, DDIT4, DDX17, DDX18, DDX21, DDX24, DDX3X, DDX46, DDX5, DDX6, DEK, DEPP1, DGKH, DHRS7, DHX36, DICER1, DIPK2B, DLC1, DLG1, DLL1, DNAJA1, DNAJB1, DNAJB14, DNAJB4, DNAJB6, DNAJB9, DNAJC1, DNAJC15, DNAJC3, DNAJC8, DNASE1L3, DNMT1, DOCK9, DPYSL2, DST, DSTN, DUSP1, DUSP23, DUSP5, DUSP6, DUT, DYNC1H1, DYNC1I2, DYNC1LI2, DYNLL1, DYNLRB1, ECE1, ECHDC2, ECSCR, EDF1, EDN1, EDNRB, EEF1A1, EEF1B2, EEF1D, EEF2, EFCAB14, EFEMP1, EFNA1, EFNB1, EFNB2, EGFL7, EGR1, EHD4, EID1, EIF1, EIF1AX, EIF1B, EIF2AK2, EIF2S2, EIF3A, EIF3E, EIF3F, EIF3G, EIF3H, EIF3I, EIF3J, EIF3K, EIF3L, EIF4A2, EIF4A3, EIF4B, EIF4G1, EIF4G2, EIF4G3, EIF4H, EIF5, EIF5A, EIF5B, ELF1, ELF2, ELK3, ELK4, ELOB, ELOC, EMCN, EML1, EMP1, EMP2, EMP3, ENDOD1, ENG, ENO1, ENSA, ENTPD1, ENY2, EPAS1, EPB41L2, EPC1, EPHB4, EPHX1, ERBIN, ERG, ERH, ERLEC1, ESAM, ETS1, ETS2, EVA1B, EWSR1, EXOC3L2, F8, FAM111A, FAM133B, FAM177A1, FAM241A, FAM3C, FAU, FCGRT, FCHO2, FDPS, FERMT2, FEZ2, FGFR1, FGFR1OP2, FIS1, FKBP1A, FKBP2, FKBP5, FKBP9, FLI1, FLNB, FLOT1, FLT1, FLT4, FLVCR2, FMO2, FNBP1L, FNBP4, FNDC3A, FNIP2, FOS, FOSB, FOSL2, FOXC1, FOXN3, FOXO1, FOXO3, FOXP1, FRYL, FSCN1, FTH1, FTL, FUS, FXR1, FXYD5, FXYD6, FYN, FZD4, G3BP1, G3BP2, GABARAPL1, GABARAPL2, GADD45A, GADD45B, GALNT15, GAPDH, GARRE1, GAS6, GASK1B, GATAD1, GBP1, GBP2, GBP4, GCC2, GDF15, GGNBP2, GGT5, GHITM, GIMAP1, GIMAP4, GIMAP7, GIMAP8, GINM1, GJA1, GLS, GLUL, GMFG, GNAI2, GNAI3, GNAQ, GNAS, GNB1, GNB2, GNB4, GNG11, GNG5, GNS, GOLGA4, GOLGB1, GOLIM4, GOLM1, GPBP1, GPX4, GRB10, GRINA, GRN, GSE1, GSN, GSTO1, GSTP1, GTF2I, GUK1, GYPC, H1-10, H2AZ1, H2AZ2, H3-3A, H3-3B, H4C3, HADHA, HAPSTR1, HBEGF, HBP1, HDAC7, HDGFL3, HDLBP, HEG1, HERC2, HERPUD1, HES1, HEXIM1, HIF3A, HINT1, HIPK2, HIPK3, HLA-A, HLA-B, HLA-C, HLA-DMA, HLA-DPA1, HLA-DPB1, HLA-DQA1, HLA-DQB1, HLA-DRA, HLA-DRB1, HLA-DRB5, HLA-E, HLA-F, HMBOX1, HMGB1, HMGB2, HMGN1, HMGN2, HMGN3, HNRNPA0, HNRNPA1, HNRNPA2B1, HNRNPA3, HNRNPAB, HNRNPC, HNRNPD, HNRNPDL, HNRNPF, HNRNPH1, HNRNPH3, HNRNPK, HNRNPM, HNRNPR, HNRNPU, HOOK3, HP1BP3, HPCAL1, HSBP1, HSD17B12, HSP90AA1, HSP90AB1, HSP90B1, HSPA1A, HSPA1B, HSPA5, HSPA8, HSPB1, HSPD1, HSPE1, HSPG2, HSPH1, HTRA1, HYAL2, ICAM1, ICAM2, ICAM4, ID1, ID2, ID3, IDI1, IER2, IER3, IER5, IER5L, IFI16, IFI27, IFI44, IFI44L, IFI6, IFITM1, IFITM2, IFITM3, IFNAR1, IFNGR1, IFRD1, IGFBP4, IGFBP5, IGFBP6, IGFBP7, IHH, IK, IL13RA1, IL18R1, IL33R, IL4R, IL6ST, IL7R, INSIG1, INSR, INTS6, IQGAP1, IRAK3, IRF1, IRF2BP2, ISCU, ISG15, ITGA1, ITGA10, ITGA5, ITGA6, ITGB1, ITIH5, ITM2A, ITM2B, ITPRID2, ITPRIP, ITSN2, IVNS1ABP, JAK1, JAM2, JCAD, JMJD1C, JUN, JUNB, JUND, KANK3, KANSL1, KAT6A, KBTBD2, KCTD12, KDELR1, KDELR2, KDM5A, KDM6B, KDR, KDSR, KHDRBS1, KIDINS220, KIF5B, KLF10, KLF2, KLF4, KLF6, KLF7, KLF9, KLHL24, KMT2A, KMT2C, KMT2E, KPNA4, KPNB1, KRAS, KRT10, KRTCAP2, KTN1, LAMA5, LAMB2, LAMP1, LAMP2, LAMTOR4, LAMTOR5, LAP3, LAPTM4A, LARP7, LBH, LDB2, LDHA, LDLR, LEPR, LEPROT, LGALS1, LGALS3, LHFPL6, LIFR, LIMA1, LIMCH1, LIMS1, LIMS2, LITAF, LMAN1, LMNA, LMO2, LMO4, LPAR6, LPP, LRATD1, LRG1, LRP11, LRP5, LRPAP1, LRRC1, LRRC32, LRRFIP1, LTBP3, LUC7L3, LUZP1, LY6E, LYST, MACF1, MAFF, MAGT1, MAN1A1, MAP1LC3B, MAP3K11, MAP4, MAP4K4, MARCHF6, MARCHF7, MARCKS, MARCKSL1, MAST4, MAT2A, MBD2, MBNL1, MBNL2, MCF2L, MCL1, MDM4, MECP2, MED13, MED13L, MEF2A, MEF2C, MESD, METAP2, METRNL, MGAT1, MGAT4A, MGP, MGST2, MGST3, MIDEAS, MIDN, MIER1, MIF, MINDY2, MKLN1, MKNK2, MLLT6, MMRN1, MMRN2, MOB1A, MORF4L1, MORF4L2, MPHOSPH8, MPZL2, MRFAP1, MRPL33, MRTFB, MSI2, MSN, MT-ATP6, MT-ATP8, MT-CO1, MT-CO2, MT-CO3, MT-CYB, MT-ND1, MT-ND2, MT-ND3, MT-ND4, MT-ND4L, MT-ND5, MT-ND6, MT1M, MT1X, MT2A, MTCH1, MTDH, MTPN, MTSS1, MTUS1, MXD4, MYCBP2, MYCT1, MYH9, MYL12A, MYL12B, MYL6, MYLIP, MYO10, MYO6, MZT2B, N4BP2L2, NAA10, NAA38, NACA, NAMPT, NAP1L1, NASP, NBDY, NCKAP1, NCOA1, NCOA3, NCOA7, NCOR1, NDFIP1, NDRG1, NDUFA1, NDUFA11, NDUFA12, NDUFA2, NDUFA3, NDUFB1, NDUFB10, NDUFB11, NDUFB2, NDUFB4, NDUFB8, NDUFC1, NDUFC2, NDUFS5, NDUFS6, NECTIN2, NEDD4, NEDD8, NEDD9, NEMF, NES, NFAT5, NFE2L1, NFE2L2, NFIA, NFIB, NFIC, NFKBIA, NFKBIZ, NHERF2, NIPBL, NKTR, NME3, NNMT, NOC3L, NOL7, NONO, NOP10, NOP53, NOS3, NOSTRIN, NOTCH1, NOTCH4, NPC2, NPDC1, NPM1, NR1D1, NR2F2, NR4A1, NRIP1, NRP1, NRP2, NSA2, NSD3, NSRP1, NUAK1, NUB1, NUCB1, NUCB2, NUCKS1, NUCLEOLIN, NUDT3, NUDT4, NUFIP2, OAZ1, OCIAD1, ODF2L, OGA, OS9, OSMR, OST4, OXR1, P2RY1, P4HB, PA2G4, PABPC1, PAFAH1B1, PAIP2, PAK2, PALMD, PAM, PAPOLA, PARK7, PARP14, PBX1, PCBP1, PCBP2, PCDH1, PCDH10, PCDH17, PCDH9, PCF11, PCGF2, PCM1, PCMTD1, PCNP, PDCD4, PDCD6IP, PDE2A, PDE4B, PDIA3, PDIA6, PDK4, PDLIM1, PDLIM5, PDS5B, PEA15, PEBP1, PECAM1, PELI1, PER1, PFDN2, PFDN5, PFN1, PGK1, PGRMC1, PHACTR2, PHACTR4, PHC2, PHF20L1, PHF3, PHIP, PHKB, PIAS1, PICALM, PIEZO1, PIK3C2A, PIK3R1, PIK3R3, PIM3, PITPNB, PJA2, PKHD1L1, PKM, PKN1, PKN2, PKP4, PLAAT3, PLAT, PLCG2, PLEKHA1, PLIN2, PLK2, PLK3, PLPP1, PLPP3, PLS3, PLSCR1, PLSCR4, PLVAP, PLXND1, PMAIP1, PMP22, PNISR, PNN, PNP, PNPLA2, PNRC1, PNRC2, PODXL, POGZ, POLK, POLR2A, POLR2L, POMP, PON2, PPA1, PPDPF, PPFIBP1, PPIA, PPIB, PPIG, PPP1CB, PPP1R10, PPP1R12A, PPP1R15A, PPP2CB, PPP3CA, PRCP, PRDM1, PRDX1, PRDX2, PRDX5, PRDX6, PREX1, PREX2, PRKAR1A, PRKCH, PRKD3, PRKDC, PRMT1, PRMT2, PRP4K, PRPF38B, PRPF40A, PRRC2C, PRSS23, PRX, PRXL2A, PSAP, PSIP1, PSMA1, PSMA3, PSMA7, PSMB1, PSMB3, PSMB4, PSMB8, PSMB9, PSME1, PSME2, PTBP1, PTBP3, PTGDS, PTGES3, PTGS2, PTMA, PTMS, PTP4A2, PTPN1, PTPN12, PTPRA, PTPRB, PTPRG, PTPRM, PTTG1IP, PUM1, PURA, PXN, QKI, RAB11A, RAB13, RAB14, RAB1A, RAB21, RAB2A, RAB5A, RAB5C, RAB7A, RAB8B, RABAC1, RAC1, RACK1, RAD21, RAD23A, RALBP1, RAMP2, RAMP3, RAN, RANBP2, RAP1A, RAP1B, RAPGEF2, RAPGEF5, RAPH1, RASA4, RASAL2, RASIP1, RB1CC1, RBBP6, RBM17, RBM25, RBM26, RBM3, RBM39, RBM5, RBM8A, RBMS1, RBMS2, RBMS3, RBMX, RBP7, RBPJ, RBX1, RDH10, RDX, REEP3, REEP5, REL, RERE, RESF1, REV3L, RFC1, RGCC, RHEB, RHOA, RHOB, RHOC, RIF1, RILPL2, RIOK3, RIPOR1, RNASE1, RND1, RND3, RNF13, RNF144B, RNF145, RNF19A, RNF213, RO60, ROBO4, ROCK1, ROCK2, ROMO1, RPGR, RPL10, RPL10A, RPL11, RPL12, RPL13, RPL13A, RPL14, RPL15, RPL17, RPL18, RPL18A, RPL19, RPL21, RPL22, RPL23, RPL23A, RPL24, RPL26, RPL27, RPL27A, RPL28, RPL29, RPL3, RPL30, RPL31, RPL32, RPL34, RPL35, RPL35A, RPL36, RPL36A, RPL36AL, RPL37, RPL37A, RPL38, RPL39, RPL4, RPL41, RPL5, RPL6, RPL7, RPL7A, RPL8, RPL9, RPLP0, RPLP1, RPLP2, RPN1, RPN2, RPS10, RPS11, RPS12, RPS13, RPS14, RPS15, RPS15A, RPS16, RPS17, RPS18, RPS19, RPS2, RPS20, RPS21, RPS23, RPS24, RPS25, RPS26, RPS27, RPS27A, RPS27L, RPS28, RPS29, RPS3, RPS3A, RPS4X, RPS4Y1, RPS5, RPS6, RPS6KA3, RPS7, RPS8, RPS9, RPSA, RRAS, RRBP1, RSF1, RSL24D1, RSRC2, RSRP1, RTF1, RTN4, RTRAF, RUNX1T1, RWDD1, RYBP, S100A10, S100A11, S100A13, S100A16, S100A6, S1PR1, SAP18, SAR1A, SARAF, SASH1, SAT1, SAV1, SBDS, SCAF11, SCARB2, SCARF1, SCN1B, SCP2, SDCBP, SEC11A, SEC14L1, SEC31A, SEC61B, SEC61G, SEC62, SEC63, SECISBP2L, SELE, SELENOF, SELENOH, SELENOK, SELENOM, SELENOP, SELENOS, SELENOW, SELP, SEM1, SEMA3A, SEMA3F, SEMA6A, SEMA6B, SENP6, SEPTIN7, SERBP1, SERF2, SERINC1, SERINC3, SERP1, SERPINB1, SERPINB6, SERPINH1, SERTAD1, SET, SETD2, SETD5, SETX, SF1, SF3B1, SF3B2, SF3B6, SFPQ, SGK1, SH3BGRL, SH3BGRL2, SH3BGRL3, SH3BP5, SH3GLB1, SHANK3, SHC1, SHC2, SHE, SHROOM1, SHROOM4, SINHCAF, SIVA1, SIX3, SKIL, SKP1, SLC12A2, SLC20A1, SLC25A3, SLC25A37, SLC25A5, SLC25A6, SLC2A1, SLC2A3, SLC38A2, SLC3A2, SLC44A1, SLC44A2, SLC6A6, SLCO2A1, SLFN11, SLFN5, SLK, SLTM, SMAD2, SMAD5, SMAD6, SMAD7, SMARCA2, SMARCA5, SMCHD1, SMG1, SMIM14, SMTN, SNAI1, SNCG, SNRK, SNRNP70, SNRPB, SNRPD2, SNRPD3, SNRPF, SNRPG, SNTB2, SNU13, SNW1, SNX3, SNX6, SOCS2, SOCS3, SOD1, SOD2, SON, SORBS2, SOS1, SOX18, SOX4, SOX7, SP100, SPAG9, SPARC, SPARCL1, SPART, SPCS1, SPCS2, SPCS3, SPEN, SPG7, SPNS2, SPPL2A, SPRY4, SPTAN1, SPTBN1, SPTLC2, SQSTM1, SREK1, SRGN, SRI, SRP14, SRP72, SRP9, SRPK2, SRPX, SRRM1, SRRM2, SRSF10, SRSF11, SRSF2, SRSF3, SRSF4, SRSF5, SRSF7, SRSF9, SSB, SSR1, SSR2, SSR3, SSR4, ST13, ST3GAL1, ST6GALNAC3, STAG2, STARD8, STAT3, STAU1, STC1, STOM, STX12, SUB1, SULF2, SULT1B1, SUMO2, SUN1, SVIP, SWAP70, SYF2, SYNCRIP, SYNE1, SYNE2, SYNGR2, SYNPO, SYPL1, TACC1, TAF15, TAF1D, TAF7, TAGLN2, TAMALIN, TAOK1, TAP1, TAP2, TAPBP, TAX1BP1, TBC1D15, TBCA, TBL1XR1, TCEA1, TCEAL4, TCEAL9, TCF25, TCF4, TCIM, TCN2, TCP1, TEK, TERF2IP, TFPI, TGFB1, TGFBR2, TGFBR3, TGM2, TGOLN2, THBD, THOC2, THRAP3, THSD7A, TIAL1, TIE1, TIMP1, TIMP2, TIMP3, TINAGL1, TJP1, TLE5, TLL1, TLN1, TLR4, TM4SF1, TM4SF18, TM9SF2, TM9SF3, TMA7, TMBIM4, TMBIM6, TMCO1, TMED10, TMED9, TMEM109, TMEM123, TMEM14C, TMEM165, TMEM204, TMEM219, TMEM245, TMEM258, TMEM259, TMEM50A, TMEM59, TMEM88, TMOD3, TMPO, TMSB10, TMSB4X, TMT1A, TNFAIP2, TNFAIP3, TNFRSF10D, TNFRSF1A, TNFRSF1B, TNFSF10, TNPO1, TNRC6A, TNRC6B, TNS1, TNS2, TOB1, TOMM20, TOMM7, TOP1, TPI1, TPM1, TPM3, TPM4, TPR, TPST2, TPT1, TRA2A, TRA2B, TRAM1, TRIB1, TRIM44, TRIM56, TRIOBP, TRIP11, TRIP12, TRIR, TRMT112, TSC22D1, TSC22D2, TSC22D3, TSPAN12, TSPAN14, TSPAN18, TSPAN4, TSPO, TTC3, TUBA1B, TUBB, TUBB4B, TUT4, TXN, TXNIP, TYMP, U2SURP, UACA, UBA52, UBB, UBC, UBE2B, UBE2D3, UBE2G2, UBE2H, UBE2J1, UBE2S, UBL5, UBR5, UBXN1, UBXN4, UFM1, UGCG, UPF2, UPF3A, UPP1, UQCR11, UQCRB, UQCRH, UQCRQ, USP34, USP53, USP8, UTRN, VAMP2, VAMP3, VAMP5, VAMP8, VAPA, VAT1, VCAM1, VCP, VGLL4, VIM, VMP1, VPS13C, VPS28, VSIR, VWA1, VWF, WAC, WARS1, WASF2, WASL, WDR45B, WDR83OS, WNK1, WSB1, WTAP, WWTR1, XAF1, XBP1, XIAP, XRCC5, XRCC6, XRN1, XRN2, YBX1, YBX3, YES1, YME1L1, YPEL5, YTHDC1, YWHAB, YWHAE, YWHAG, YWHAH, YWHAQ, YWHAZ, YY1, ZBTB16, ZBTB18, ZBTB20, ZBTB38, ZBTB7A, ZC3H13, ZC3H15, ZC3HAV1, ZEB1, ZFAND5, ZFHX3, ZFP36, ZFP36L1, ZFP36L2, ZFYVE16, ZKSCAN1, ZMYND11, ZMYND8, ZNF148, ZNF207, ZNF292, ZNF451, ZNF503, ZNF638, ZNF644, ZNHIT1, ZRANB2

Column: si_table_5_ddac043.xlsx-choriocapillaris-ensembl_id
Caption: AMD (n = 9) and control (n = 10) donors across each cell population (**Supplementary Material, Table S5**)  Click here for additional data file
Genes (1705): A2M, AAK1, ABCB1, ABCG2, ABHD17A, ABHD5, ABLIM1, ACAP2, ACKR1, ACKR3, ACSL3, ACSL4, ACTB, ACTG1, ACTN1, ACTN4, ACTR2, ACTR3, ACVRL1, ADAM10, ADAM15, ADAMTS1, ADAMTS9, ADAR, ADD1, ADGRF5, ADGRG1, ADGRG6, ADGRL2, ADGRL4, ADIPOR2, ADIRF, ADM, AFDN, AFF1, AFF4, AHI1, AHNAK, AK3, AKAP12, AKAP13, AKAP9, AKT3, ALCAM, ALDH2, ALPL, AMD1, ANAPC16, ANGPTL4, ANKH, ANKRD10, ANKRD11, ANKRD12, ANKRD17, ANKRD37, ANKRD50, ANP32B, ANP32E, ANXA11, ANXA2, ANXA5, ANXA7, AP2B1, AP2M1, APBB2, APLP2, APOL1, APOL6, APOLD1, APP, APPL1, ARAP3, ARF1, ARF4, ARGLU1, ARHGAP18, ARHGAP26, ARHGAP29, ARHGDIA, ARHGDIB, ARHGEF12, ARID1B, ARID4A, ARID4B, ARID5A, ARID5B, ARIH1, ARL2, ARL4A, ARL5B, ARL6IP1, ARL6IP5, ARLN, ARMCX3, ARPC1B, ARPC2, ARPC3, ARPC5, ARPP19, ARRDC3, ASAH1, ASAP1, ASH1L, ASXL1, ATF3, ATF4, ATF7IP, ATL3, ATOX1, ATP1A1, ATP1B3, ATP2A2, ATP2B4, ATP5F1A, ATP5F1B, ATP5F1C, ATP5F1D, ATP5F1E, ATP5IF1, ATP5MC2, ATP5MC3, ATP5ME, ATP5MG, ATP5MJ, ATP5MK, ATP5PD, ATP5PF, ATP5PO, ATP6AP2, ATP6V0B, ATP6V0E1, ATP6V1G1, ATP8B1, ATRAID, ATRX, B2M, B4GALT1, B4GALT5, BAG1, BAG3, BAMBI, BAZ1A, BAZ1B, BAZ2A, BAZ2B, BBX, BCAM, BCAP29, BCAP31, BCL3, BCLAF1, BDP1, BEX3, BEX4, BEX5, BHLHE40, BIRC3, BIRC6, BLTP1, BMPR2, BNIP2, BNIP3L, BOD1L1, BPTF, BRD10, BRD2, BRD4, BRI3, BRK1, BSG, BST2, BTF3, BTG1, BTG2, BTNL9, BZW1, C11orf58, C11orf96, C12orf57, C19orf53, C2CD4B, C5orf24, C6orf62, CA2, CA4, CALCOCO2, CALCRL, CALD1, CALM1, CALM2, CALR, CAMSAP2, CAMTA1, CANX, CAP1, CAPN2, CAPNS1, CAPZA2, CAPZB, CARD8, CARHSP1, CASKIN2, CAST, CAV1, CAV2, CAVIN1, CAVIN2, CBX3, CBX5, CCAR1, CCDC186, CCDC47, CCDC50, CCDC68, CCDC71L, CCDC85B, CCDC88A, CCL14, CCL2, CCL23, CCN1, CCN2, CCND1, CCNI, CCNL1, CCNL2, CCNY, CD14, CD151, CD200, CD2AP, CD34, CD46, CD52, CD55, CD59, CD63, CD74, CD81, CD9, CD93, CD99, CDC37, CDC42, CDC42BPB, CDC42EP4, CDC50A, CDH5, CDK13, CDK17, CDKN1A, CDKN1B, CDKN1C, CDV3, CEBPB, CEBPD, CEBPZ, CEMIP2, CEP350, CERT1, CETP, CFAP97, CFDP1, CFH, CFL1, CFLAR, CGGBP1, CHCHD2, CHD1, CHD2, CHD4, CHD9, CHMP2A, CHMP3, CHMP5, CHSY1, CHURC1, CIRBP, CLDN5, CLEC14A, CLEC2B, CLEC3B, CLEC4E, CLIC1, CLIC2, CLIC4, CLIP1, CLK1, CLSTN1, CLTA, CLTC, CLU, CMIP, CMPK1, CNBP, CNN3, CNOT2, CNOT6L, CNOT8, COL18A1, COL4A1, COL8A1, COMMD6, COPS9, COTL1, COX17, COX4I1, COX5B, COX6A1, COX6B1, COX6C, COX7A1, COX7A2, COX7B, COX7C, COX8A, COXFA4, CP, CPD, CPE, CPEB4, CPNE3, CPQ, CREBRF, CRHBP, CRIM1, CRIP2, CRK, CRYBG3, CSDE1, CSNK1A1, CSRNP1, CSRP2, CST3, CSTB, CTNNA1, CTNNAL1, CTNNB1, CTNND1, CTSB, CTSC, CTSD, CTSH, CTSL, CTTN, CTTNBP2NL, CWF19L2, CX3CL1, CXCL1, CXCL12, CXCL2, CXCL3, CXCL8, CYB5A, CYB5R3, CYBA, CYCS, CYLD, CYP1B1, CYP26B1, CYP4B1, CYTH1, CYYR1, DAB2, DAD1, DAZAP2, DBI, DDIT3, DDIT4, DDX17, DDX18, DDX21, DDX24, DDX3X, DDX46, DDX5, DDX6, DEK, DEPP1, DGKH, DHRS7, DHX36, DICER1, DIPK2B, DLC1, DLG1, DLL1, DNAJA1, DNAJB1, DNAJB14, DNAJB4, DNAJB6, DNAJB9, DNAJC1, DNAJC15, DNAJC3, DNAJC8, DNASE1L3, DNMT1, DOCK9, DPYSL2, DST, DSTN, DUSP1, DUSP23, DUSP5, DUSP6, DUT, DYNC1H1, DYNC1I2, DYNC1LI2, DYNLL1, DYNLRB1, ECE1, ECHDC2, ECSCR, EDF1, EDN1, EDNRB, EEF1A1, EEF1B2, EEF1D, EEF2, EFCAB14, EFEMP1, EFNA1, EFNB1, EFNB2, EGFL7, EGR1, EHD4, EID1, EIF1, EIF1AX, EIF1B, EIF2AK2, EIF2S2, EIF3A, EIF3E, EIF3F, EIF3G, EIF3H, EIF3I, EIF3J, EIF3K, EIF3L, EIF4A2, EIF4A3, EIF4B, EIF4G1, EIF4G2, EIF4G3, EIF4H, EIF5, EIF5A, EIF5B, ELF1, ELF2, ELK3, ELK4, ELOB, ELOC, EMCN, EML1, EMP1, EMP2, EMP3, ENDOD1, ENG, ENO1, ENSA, ENTPD1, ENY2, EPAS1, EPB41L2, EPC1, EPHB4, EPHX1, ERBIN, ERG, ERH, ERLEC1, ESAM, ETS1, ETS2, EVA1B, EWSR1, EXOC3L2, F8, FAM111A, FAM133B, FAM177A1, FAM241A, FAM3C, FAU, FCGRT, FCHO2, FDPS, FERMT2, FEZ2, FGFR1, FGFR1OP2, FIS1, FKBP1A, FKBP2, FKBP5, FKBP9, FLI1, FLNB, FLOT1, FLT1, FLT4, FLVCR2, FMO2, FNBP1L, FNBP4, FNDC3A, FNIP2, FOS, FOSB, FOSL2, FOXC1, FOXN3, FOXO1, FOXO3, FOXP1, FRYL, FSCN1, FTH1, FTL, FUS, FXR1, FXYD5, FXYD6, FYN, FZD4, G3BP1, G3BP2, GABARAPL1, GABARAPL2, GADD45A, GADD45B, GALNT15, GAPDH, GARRE1, GAS6, GASK1B, GATAD1, GBP1, GBP2, GBP4, GCC2, GDF15, GGNBP2, GGT5, GHITM, GIMAP1, GIMAP4, GIMAP7, GIMAP8, GINM1, GJA1, GLS, GLUL, GMFG, GNAI2, GNAI3, GNAQ, GNAS, GNB1, GNB2, GNB4, GNG11, GNG5, GNS, GOLGA4, GOLGB1, GOLIM4, GOLM1, GPBP1, GPX4, GRB10, GRINA, GRN, GSE1, GSN, GSTO1, GSTP1, GTF2I, GUK1, GYPC, H1-10, H2AZ1, H2AZ2, H3-3A, H3-3B, H4C3, HADHA, HAPSTR1, HBEGF, HBP1, HDAC7, HDGFL3, HDLBP, HEG1, HERC2, HERPUD1, HES1, HEXIM1, HIF3A, HINT1, HIPK2, HIPK3, HLA-A, HLA-B, HLA-C, HLA-DMA, HLA-DPA1, HLA-DPB1, HLA-DQA1, HLA-DQB1, HLA-DRA, HLA-DRB1, HLA-DRB5, HLA-E, HLA-F, HMBOX1, HMGB1, HMGB2, HMGN1, HMGN2, HMGN3, HNRNPA0, HNRNPA1, HNRNPA2B1, HNRNPA3, HNRNPAB, HNRNPC, HNRNPD, HNRNPDL, HNRNPF, HNRNPH1, HNRNPH3, HNRNPK, HNRNPM, HNRNPR, HNRNPU, HOOK3, HP1BP3, HPCAL1, HSBP1, HSD17B12, HSP90AA1, HSP90AB1, HSP90B1, HSPA1A, HSPA1B, HSPA5, HSPA8, HSPB1, HSPD1, HSPE1, HSPG2, HSPH1, HTRA1, HYAL2, ICAM1, ICAM2, ICAM4, ID1, ID2, ID3, IDI1, IER2, IER3, IER5, IER5L, IFI16, IFI27, IFI44, IFI44L, IFI6, IFITM1, IFITM2, IFITM3, IFNAR1, IFNGR1, IFRD1, IGFBP4, IGFBP5, IGFBP6, IGFBP7, IHH, IK, IL13RA1, IL18R1, IL33R, IL4R, IL6ST, IL7R, INSIG1, INSR, INTS6, IQGAP1, IRAK3, IRF1, IRF2BP2, ISCU, ISG15, ITGA1, ITGA10, ITGA5, ITGA6, ITGB1, ITIH5, ITM2A, ITM2B, ITPRID2, ITPRIP, ITSN2, IVNS1ABP, JAK1, JAM2, JCAD, JMJD1C, JUN, JUNB, JUND, KANK3, KANSL1, KAT6A, KBTBD2, KCTD12, KDELR1, KDELR2, KDM5A, KDM6B, KDR, KDSR, KHDRBS1, KIDINS220, KIF5B, KLF10, KLF2, KLF4, KLF6, KLF7, KLF9, KLHL24, KMT2A, KMT2C, KMT2E, KPNA4, KPNB1, KRAS, KRT10, KRTCAP2, KTN1, LAMA5, LAMB2, LAMP1, LAMP2, LAMTOR4, LAMTOR5, LAP3, LAPTM4A, LARP7, LBH, LDB2, LDHA, LDLR, LEPR, LEPROT, LGALS1, LGALS3, LHFPL6, LIFR, LIMA1, LIMCH1, LIMS1, LIMS2, LITAF, LMAN1, LMNA, LMO2, LMO4, LPAR6, LPP, LRATD1, LRG1, LRP11, LRP5, LRPAP1, LRRC1, LRRC32, LRRFIP1, LTBP3, LUC7L3, LUZP1, LY6E, LYST, MACF1, MAFF, MAGT1, MAN1A1, MAP1LC3B, MAP3K11, MAP4, MAP4K4, MARCHF6, MARCHF7, MARCKS, MARCKSL1, MAST4, MAT2A, MBD2, MBNL1, MBNL2, MCF2L, MCL1, MDM4, MECP2, MED13, MED13L, MEF2A, MEF2C, MESD, METAP2, METRNL, MGAT1, MGAT4A, MGP, MGST2, MGST3, MIDEAS, MIDN, MIER1, MIF, MINDY2, MKLN1, MKNK2, MLLT6, MMRN1, MMRN2, MOB1A, MORF4L1, MORF4L2, MPHOSPH8, MPZL2, MRFAP1, MRPL33, MRTFB, MSI2, MSN, MT1M, MT1X, MT2A, MTCH1, MTDH, MTPN, MTSS1, MTUS1, MXD4, MYCBP2, MYCT1, MYH9, MYL12A, MYL12B, MYL6, MYLIP, MYO10, MYO6, MZT2B, N4BP2L2, NAA10, NAA38, NACA, NAMPT, NAP1L1, NASP, NBDY, NCKAP1, NCOA1, NCOA3, NCOA7, NCOR1, NDFIP1, NDRG1, NDUFA1, NDUFA11, NDUFA12, NDUFA2, NDUFA3, NDUFB1, NDUFB10, NDUFB11, NDUFB2, NDUFB4, NDUFB8, NDUFC1, NDUFC2, NDUFS5, NDUFS6, NECTIN2, NEDD4, NEDD8, NEDD9, NEMF, NES, NFAT5, NFE2L1, NFE2L2, NFIA, NFIB, NFIC, NFKBIA, NFKBIZ, NHERF2, NIPBL, NKTR, NME3, NNMT, NOC3L, NOL7, NONO, NOP10, NOP53, NOS3, NOSTRIN, NOTCH1, NOTCH4, NPC2, NPDC1, NPM1, NR1D1, NR2F2, NR4A1, NRIP1, NRP1, NRP2, NSA2, NSD3, NSRP1, NUAK1, NUB1, NUCB1, NUCB2, NUCKS1, NUCLEOLIN, NUDT3, NUDT4, NUFIP2, OAZ1, OCIAD1, ODF2L, OGA, OS9, OSMR, OST4, OXR1, P2RY1, P4HB, PA2G4, PABPC1, PAFAH1B1, PAIP2, PAK2, PALMD, PAM, PAPOLA, PARK7, PARP14, PBX1, PCBP1, PCBP2, PCDH1, PCDH10, PCDH17, PCDH9, PCF11, PCGF2, PCM1, PCMTD1, PCNP, PDCD4, PDCD6IP, PDE2A, PDE4B, PDIA3, PDIA6, PDK4, PDLIM1, PDLIM5, PDS5B, PEA15, PEBP1, PECAM1, PELI1, PER1, PFDN2, PFDN5, PFN1, PGK1, PGRMC1, PHACTR2, PHACTR4, PHC2, PHF20L1, PHF3, PHIP, PHKB, PIAS1, PICALM, PIEZO1, PIK3C2A, PIK3R1, PIK3R3, PIM3, PITPNB, PJA2, PKHD1L1, PKM, PKN1, PKN2, PKP4, PLAAT3, PLAT, PLCG2, PLEKHA1, PLIN2, PLK2, PLK3, PLPP1, PLPP3, PLS3, PLSCR1, PLSCR4, PLVAP, PLXND1, PMAIP1, PMP22, PNISR, PNN, PNP, PNPLA2, PNRC1, PNRC2, PODXL, POGZ, POLK, POLR2A, POLR2L, POMP, PON2, PPA1, PPDPF, PPFIBP1, PPIA, PPIB, PPIG, PPP1CB, PPP1R10, PPP1R12A, PPP1R15A, PPP2CB, PPP3CA, PRCP, PRDM1, PRDX1, PRDX2, PRDX5, PRDX6, PREX1, PREX2, PRKAR1A, PRKCH, PRKD3, PRKDC, PRMT1, PRMT2, PRP4K, PRPF38B, PRPF40A, PRRC2C, PRSS23, PRX, PRXL2A, PSAP, PSIP1, PSMA1, PSMA3, PSMA7, PSMB1, PSMB3, PSMB4, PSMB8, PSMB9, PSME1, PSME2, PTBP1, PTBP3, PTGDS, PTGES3, PTGS2, PTMA, PTMS, PTP4A2, PTPN1, PTPN12, PTPRA, PTPRB, PTPRG, PTPRM, PTTG1IP, PUM1, PURA, PXN, QKI, RAB11A, RAB13, RAB14, RAB1A, RAB21, RAB2A, RAB5A, RAB5C, RAB7A, RAB8B, RABAC1, RAC1, RACK1, RAD21, RAD23A, RALBP1, RAMP2, RAMP3, RAN, RANBP2, RAP1A, RAP1B, RAPGEF2, RAPGEF5, RAPH1, RASA4, RASAL2, RASIP1, RB1CC1, RBBP6, RBM17, RBM25, RBM26, RBM3, RBM39, RBM5, RBM8A, RBMS1, RBMS2, RBMS3, RBMX, RBP7, RBPJ, RBX1, RDH10, RDX, REEP3, REEP5, REL, RERE, RESF1, REV3L, RFC1, RGCC, RHEB, RHOA, RHOB, RHOC, RIF1, RILPL2, RIOK3, RIPOR1, RNASE1, RND1, RND3, RNF13, RNF144B, RNF145, RNF19A, RNF213, RO60, ROBO4, ROCK1, ROCK2, ROMO1, RPGR, RPL10, RPL10A, RPL11, RPL12, RPL13, RPL13A, RPL14, RPL15, RPL17, RPL18, RPL18A, RPL19, RPL21, RPL22, RPL23, RPL23A, RPL24, RPL26, RPL27, RPL27A, RPL28, RPL29, RPL3, RPL30, RPL31, RPL32, RPL34, RPL35, RPL35A, RPL36, RPL36A, RPL36AL, RPL37, RPL37A, RPL38, RPL39, RPL4, RPL41, RPL5, RPL6, RPL7, RPL7A, RPL8, RPL9, RPLP0, RPLP1, RPLP2, RPN1, RPN2, RPS10, RPS11, RPS12, RPS13, RPS14, RPS15, RPS15A, RPS16, RPS17, RPS18, RPS19, RPS2, RPS20, RPS21, RPS23, RPS24, RPS25, RPS26, RPS27, RPS27A, RPS27L, RPS28, RPS29, RPS3, RPS3A, RPS4X, RPS4Y1, RPS5, RPS6, RPS6KA3, RPS7, RPS8, RPS9, RPSA, RRAS, RRBP1, RSF1, RSL24D1, RSRC2, RSRP1, RTF1, RTN4, RTRAF, RUNX1T1, RWDD1, RYBP, S100A10, S100A11, S100A13, S100A16, S100A6, S1PR1, SAP18, SAR1A, SARAF, SASH1, SAT1, SAV1, SBDS, SCAF11, SCARB2, SCARF1, SCN1B, SCP2, SDCBP, SEC11A, SEC14L1, SEC31A, SEC61B, SEC61G, SEC62, SEC63, SECISBP2L, SELE, SELENOF, SELENOH, SELENOK, SELENOM, SELENOP, SELENOS, SELENOW, SELP, SEM1, SEMA3A, SEMA3F, SEMA6A, SEMA6B, SENP6, SEPTIN2, SEPTIN7, SERBP1, SERF2, SERINC1, SERINC3, SERP1, SERPINB1, SERPINB6, SERPINH1, SERTAD1, SET, SETD2, SETD5, SETX, SF1, SF3B1, SF3B2, SF3B6, SFPQ, SGK1, SH3BGRL, SH3BGRL2, SH3BGRL3, SH3BP5, SH3GLB1, SHANK3, SHC1, SHC2, SHE, SHROOM1, SHROOM4, SINHCAF, SIVA1, SIX3, SKIL, SKP1, SLC12A2, SLC20A1, SLC25A3, SLC25A37, SLC25A5, SLC25A6, SLC2A1, SLC2A3, SLC38A2, SLC3A2, SLC44A1, SLC44A2, SLC6A6, SLCO2A1, SLFN11, SLFN5, SLK, SLTM, SMAD2, SMAD5, SMAD6, SMAD7, SMARCA2, SMARCA5, SMCHD1, SMG1, SMIM14, SMTN, SNAI1, SNCG, SNRK, SNRNP70, SNRPB, SNRPD2, SNRPD3, SNRPF, SNRPG, SNTB2, SNU13, SNW1, SNX3, SNX6, SOCS2, SOCS3, SOD1, SON, SORBS2, SOS1, SOX18, SOX4, SOX7, SP100, SPAG9, SPARC, SPARCL1, SPART, SPCS1, SPCS2, SPCS3, SPEN, SPG7, SPNS2, SPPL2A, SPRY4, SPTAN1, SPTBN1, SPTLC2, SQSTM1, SREK1, SRGN, SRI, SRP14, SRP72, SRP9, SRPK2, SRPX, SRRM1, SRRM2, SRSF10, SRSF11, SRSF2, SRSF3, SRSF4, SRSF5, SRSF7, SRSF9, SSB, SSR1, SSR2, SSR3, SSR4, ST13, ST3GAL1, ST6GALNAC3, STAG2, STARD8, STAT3, STAU1, STC1, STOM, STX12, SUB1, SULF2, SULT1B1, SUMO2, SUN1, SVIP, SWAP70, SYF2, SYNCRIP, SYNE1, SYNE2, SYNGR2, SYNPO, SYPL1, TACC1, TAF15, TAF1D, TAF7, TAGLN2, TAMALIN, TAOK1, TAP1, TAP2, TAPBP, TAX1BP1, TBC1D15, TBCA, TBL1XR1, TCEA1, TCEAL4, TCEAL9, TCF25, TCF4, TCIM, TCN2, TCP1, TEK, TERF2IP, TFPI, TGFB1, TGFBR2, TGFBR3, TGM2, TGOLN2, THBD, THOC2, THRAP3, THSD7A, TIAL1, TIE1, TIMP1, TIMP2, TIMP3, TINAGL1, TJP1, TLE5, TLL1, TLN1, TLR4, TM4SF1, TM4SF18, TM9SF2, TM9SF3, TMA7, TMBIM4, TMBIM6, TMCO1, TMED10, TMED9, TMEM109, TMEM123, TMEM14C, TMEM165, TMEM204, TMEM219, TMEM245, TMEM258, TMEM259, TMEM50A, TMEM59, TMEM88, TMOD3, TMPO, TMSB10, TMSB4X, TMT1A, TNFAIP2, TNFAIP3, TNFRSF10D, TNFRSF1A, TNFRSF1B, TNFSF10, TNPO1, TNRC6A, TNRC6B, TNS1, TNS2, TOB1, TOMM20, TOMM7, TOP1, TPI1, TPM1, TPM3, TPM4, TPR, TPST2, TPT1, TRA2A, TRA2B, TRAM1, TRIB1, TRIM44, TRIM56, TRIOBP, TRIP11, TRIP12, TRIR, TRMT112, TSC22D1, TSC22D2, TSC22D3, TSPAN12, TSPAN14, TSPAN18, TSPAN4, TSPO, TTC3, TUBA1B, TUBB, TUBB4B, TUT4, TXN, TXNIP, TYMP, U2SURP, UACA, UBA52, UBB, UBC, UBE2B, UBE2D3, UBE2G2, UBE2H, UBE2J1, UBE2S, UBL5, UBR5, UBXN1, UBXN4, UFM1, UGCG, UPF2, UPF3A, UPP1, UQCR11, UQCRB, UQCRH, UQCRQ, USP34, USP53, USP8, UTRN, VAMP2, VAMP3, VAMP5, VAMP8, VAPA, VAT1, VCAM1, VCP, VGLL4, VIM, VMP1, VPS13C, VPS28, VSIR, VWA1, VWF, WAC, WARS1, WASF2, WASL, WDR45B, WDR83OS, WNK1, WSB1, WTAP, WWTR1, XAF1, XBP1, XIAP, XRCC5, XRCC6, XRN1, XRN2, YBX1, YBX3, YES1, YME1L1, YPEL5, YTHDC1, YWHAB, YWHAE, YWHAG, YWHAH, YWHAQ, YWHAZ, YY1, ZBTB16, ZBTB18, ZBTB20, ZBTB38, ZBTB7A, ZC3H13, ZC3H15, ZC3HAV1, ZEB1, ZFAND5, ZFHX3, ZFP36, ZFP36L1, ZFP36L2, ZFYVE16, ZKSCAN1, ZMYND11, ZMYND8, ZNF148, ZNF207, ZNF292, ZNF451, ZNF503, ZNF638, ZNF644, ZNHIT1, ZRANB2
